Paper: PMC8443964
Source: Rummagene, which extracts columns of genes from supplementary tables. Genes are given as human symbols even where the study used another organism, and not in the table's order.

Column: BMRI2021-4229194.nxml--Gene
Caption: other genes were determined as novel pleiotropic genes. These common genes are summarized in **Table 2**  Common pleiotropic genes identified by TWAS, metaCCA, and VEGAS2POM121CNPC1GGNBP2L3MBTL3GATMGAB2ALMS1PPAX8FTOSLC39A8CRTC1
Genes (10): CRTC1 FTO GAB2 GATM GGNBP2 L3MBTL3 NPC1 PAX8 POM121C SLC39A8

Column: 4229194.f1.docx-0-Common_name
Caption: Table S1: SwissTargetPrediction—four SGLT2 inhibitors  Click here for additional data file
Genes (184): ABL1 ACE ACVRL1 ADA ADAM17 ADH5 ADK ADORA1 ADORA2A ADORA2B ADORA3 ADRB1 AGTR1 ALK ALPL BACE1 BCL2A1 BCL2L1 BRAF CA1 CA12 CA14 CA2 CA9 CACNA1B CAMKK2 CASP3 CASP7 CBFB CCKAR CCKBR CD274 CDK1 CDK2 CHEK1 CMA1 CSF1R CSNK1A1 CTSA CTSL CXCR2 DHFR DNMT1 DPP4 DRD4 DYRK1A ECE1 EDNRA EDNRB EGFR EIF2AK2 EIF4A1 EP300 EPHA5 ERBB2 F10 F2 F3 FDFT1 FGFR1 FGFR3 FLT4 FUCA1 GAA GABRA5 GAK GAPDH GBA1 GBA2 GCK GLB1 GPR35 GPR55 GRIK1 GRIN1 GRK2 GSK3B GSTM2 GSTP1 GYS1 HCAR2 HK1 HK2 HSP90AA1 HSPA5 HSPA8 IARS1 ICAM1 IGFBP3 IKBKB ILK IMPDH1 IMPDH2 INSRR IRAK4 ITK JAK2 KDM3A KDM4C KDM4D KDM5B KIT LARS1 LCK LGALS1 LGALS3 MAN1B1 MAN2A1 MANBA MAP2K1 MAP3K14 MAP3K5 MAPK1 MAPK10 MAPK11 MAPK14 MAPK15 MAPK3 MAPK8 MAPK9 MCL1 MET MGAM MGMT MKNK2 MME MMP1 MMP12 MMP13 MMP2 MMP3 MMP7 MMP8 MMP9 MPL NAE1 NRAS NTRK1 OGA P2RY12 PDE5A PDGFRB PFKFB3 PIM1 PIN1 PLK1 PLK3 POLA1 PRF1 PRMT7 PTK2 PTPN11 PYGL PYGM RPS6KA3 RPS6KA4 SAE1 SCD SCN9A SELE SF3B3 SI SIRT2 SLC10A2 SLC28A2 SLC29A1 SLC2A1 SLC5A1 SLC5A11 SLC5A2 SLC5A4 SRC SYK TBXA2R TK2 TNF TOP1 TYMP UBA6 UBA7 UGCG UPP1 VARS1 VCAM1

Column: 4229194.f2.docx-0-Gene_name
Caption: Table S2: DrugBank database—four SGLT2 inhibitors  Click here for additional data file
Genes (23): ABCB1 ABCC2 ABCG2 ALB CYP1A1 CYP1A2 CYP2A6 CYP2C9 CYP2D6 CYP3A4 ORM1 SLC22A8 SLC5A2 SLCO1B1 SLCO1B3 TAP1 UGT1A1 UGT1A3 UGT1A4 UGT1A8 UGT1A9 UGT2B4 UGT2B7

Column: 4229194.f3.docx-0-Gene
Caption: Table S3: 169 putative pleiotropic genes  Click here for additional data file
Genes (161): ABHD17C ACAD10 ACVR1C ADAM10 AGBL2 AKT2 ANO5 AP1G1 ARHGEF3 ARMC9 ASAP3 ASXL3 ATF1 ATP5MF ATP6V1G2 ATXN2 ATXN7 BCAS3 BCL9 BTBD10 CASZ1 CBL CC2D2A CCDC158 CDKN2B CDON CEP89 CFLAR CHMP3 CHRM3 CKAP5 COL4A4 CPNE3 CRTC1 CSTPP1 CUX2 CYTH1 DCDC1 DTNB DZANK1 ECHDC3 EML6 FAM120B FAM47E FAM53B FANCM FBXO42 FGF5 FGGY FOXO1 FTO GAB2 GABRA2 GADL1 GATM GDA GGNBP2 GMPR GNB1 GPR149 GRB10 HACD2 HECTD4 HECW1 HIGD1C HM13 HMGCLL1 HNRNPM HS6ST1 HSF2BP HSPA1A IFT74 IGF2BP1 INPP5B KCNG2 KCNG3 KCNK10 KCNQ1 KNG1 KPNA4 L3MBTL3 L3MBTL4 LAMA5 LAMC2 LIPE LMCD1 LMF1 LRPAP1 MADD MARK3 MBOAT2 METAP1 MICA MYO1D NAALAD2 NARS2 NCOA6 NEK5 NPC1 NUP37 PAIP2B PAX8 PDE3B PDGFC PDIA6 PEX7 PGR PHACTR2 PIGU PLPP3 PLSCR4 PLXND1 POM121C PPARGC1A PRKAG2 PSMD1 PTPRJ R3HCC1L RASA2 RERG RGS22 RIN3 RNF38 SEC23B SLC10A7 SLC26A5 SLC35D4 SLC39A8 SLC44A1 SNX6 SORT1 SSH1 STRN STYXL1 SYTL3 TAF4 TCF7L1 TFCP2 TFCP2L1 TINAG TM9SF3 TNIK TNRC6A TOGARAM1 TOM1L2 TRPC3 TSHR TTLL6 UBE2E1 UMOD USP10 USP2 VTI1A WWP2 XPC ZBTB38 ZFAND4 ZFP14 ZNF43 ZNF568 ZNF805
